Gene lists read by software from the paper's tables and supplementary files (Rummagene). Names were converted to human gene symbols, whatever the organism studied; row order is not kept.

Genes (25): ACOT2 ADAM10 AGFG2 ATG2B ATP5MF BCL2 BET1L CIAO1 DAD1 DCAF11 DLGAP4 ECI1 ENY2 HMOX2 LRRC59 LYRM4 MEN1 MRPS2 NSA2 PAPSS1 PDCD10 PTPA SUB1 UGT2B10 YIF1B
Column: fendo-13-1031019.pdf-1-Unnamed_1

Genes (13): CYP51A1 DNASE2 FKBP8 HDAC6 MAP2K6 ME2 MPRIP PPIF SELENOF SLC6A9 TBC1D13 TCEAL9 TXNL1
Column: fendo-13-1031019.pdf-2-Unnamed_1; fendo-13-1031019.nxml--Protein_Name
Caption: ME2, MKK6 (MAP-KK6), MPRIP (MRIP), SELENOF, CYP51, HDAC6, SLC6A9, DNASE2, SelT, FKBP8, TXNL1 ( **Table 2**)  Up-regulated pancreatic DEPs in LIRA compared with Model rats (n=3)TBC1D13TCEAL9PPIFME2MKK6MPRIPSELENOFCYP51HDAC6SLC6A9DNASE2SelTFKBP8TXNL1

Paper: PMC9701722
